Paper: PMC12829988
Gene lists read by software from the paper's tables and supplementary files (Rummagene). Names were converted to human gene symbols, whatever the organism studied; row order is not kept.

Column: elife-105737-supp1.pdf-338-Marker
Genes (7): CD163, CYP3A4, PTPRC, CD34, PECAM1, CYP2E1, CD68
